Gene lists read by software from the paper's tables and supplementary files (Rummagene). Names were converted to human gene symbols, whatever the organism studied; row order is not kept.

Genes (33): NDUFB11, NUBPL, NDUFA12, ACAD9, NDUFS8, FOXRED1, NDUFS1, NDUFA10, NDUFAF5, NDUFV2, NDUFA9, NDUFAF6, NDUFA2, NDUFS4, TMEM126B, NDUFAF2, NDUFS2, NDUFA11, NDUFS7, NDUFS3, NDUFAF1, NDUFAF3, NDUFB9, NDUFB3, NDUFB8, TIMMDC1, NDUFAF4, NDUFV1, NDUFA13, NDUFS6, NDUFB10, NDUFA6, NDUFA1
Column: 12887_2020_1912_MOESM1_ESM.docx-0-structural_genes
Caption: Disturbances of the respiratory chain complex I (CI, NADH:coenzyme Q oxidoreductase, EC **1**)  Additional file 1 : Table S1. Structural and Non-Structural Nuclear Genes for Complex I disorders. Table S2. Composition of individual MEGS incubations

Paper: PMC6988306
